Gene lists read by software from the paper's tables and supplementary files (Rummagene). Names were converted to human gene symbols, whatever the organism studied; row order is not kept.

Genes (92): FLNA NDUFV3 KRT8 TUBB4B GAPDH HSPA9 CEACAM21 TUBA1B COL3A1 AHNAK2 UBC ARHGAP30 FGA COX5A MYH11 CD44 MIA3 UQCRC2 MUC2 AHNAK GAP43 COL1A2 EEF1A1 COL6A3 COL6A2 HSPD1 TUFM MYL6 FCGBP FAM3D MYL9 CKB EMILIN1 ECHS1 P4HB ITGB2 PCBP1 CFL1 TUBB2A CLCA1 RAB1A MARCKS HSPA5 CAMK2D GOLM1 ACTB C1QBP SSR1 S100A14 CPD TLN1 ACTA2 KRT77 PGK1 DES SNAP23 COL1A1 LAMC1 ATP5F1A LGALS1 CTNND1 PALM ACAT1 MARCKSL1 PCK2 CORO1A ITGA5 HSP90B1 CDH17 KHSRP TNC KRT6A FBN1 COL6A1 NDRG1 MDH2 TXNDC12 CDHR5 PDIA3 ITGB1 PLVAP HSPA8 GSN VIM AKAP12 VAMP3 PFN1 HSPE1 CALR TPM3 TUBB PDIA4
Column: 41564_2026_2424_MOESM5_ESM.xlsx-E927_Results_Summary-Unnamed_1

Paper: PMC13524802
